Paper: PMC5617443
Gene lists read by software from the paper's tables and supplementary files (Rummagene). Names were converted to human gene symbols, whatever the organism studied; row order is not kept.

Column: oncotarget-08-61538.nxml--Somatically_Mutated_Genes
Caption: The average target coverage depths were 1**3**  List of the most frequently identified somatic mutations in 70 Korean patients with triple-negative breast cancerSIFT scoreNOTCH4ETV4EXT1GNASNOTCH3COL1A1MLL2TP53ARID2BRD4GLI3HOOK3MN1MTORPAX8PPP2R1ATRIM62ATMBAP1CD74CDKN1AKDM5CMAP3K14MAPK8IP3MCL1PIK3CAPIK3R1RPTORSRGAP3
Genes (43): AKAP9, ARID2, ATM, ATRX, BAP1, BAX, BRCA2, BRD3, BRD4, CD74, CDKN1A, CDKN2A, CIC, COL1A1, EGFR, EPHA5, ETV4, EXT1, FGFR3, FLNA, GLI3, GNAS, GRIN2D, HOOK3, JUN, KDM5C, MAP3K1, MAPK8IP3, MN1, MTOR, MYCL, NOTCH3, NOTCH4, PAX8, PIK3CA, PIK3R1, PPP2R1A, PTCH1, RPTOR, SFPQ, SRGAP3, TP53, TRIM62

Column: oncotarget-08-61538.nxml--Homozygously_Deleted_Genes
Genes (43): ATR, CDK2, COX6C, CRTC3, DDR2, EGFR, EP300, ERC1, ERCC2, EXT1, FH, FLNA, FLT4, GATA3, IGF1R, IKBKB, IKBKE, KMT2C, MAML2, MCL1, MYC, NBN, NDRG1, NOTCH4, NTRK1, NTRK3, PARP1, PBX1, PRCC, PTK2, PTPRD, RECQL4, RGL1, RNF213, RPTOR, RUNX1T1, SMARCA4, TFEB, TIAM1, TPM3, TPR, TSC2, UBR5

Column: oncotarget-08-61538.nxml--Unnamed_4
Genes (43): ALDH2, APC, ATM, BRCA1, BRCA2, BUB1B, CDK12, CDK2, CHEK2, CHUK, CSF1R, EML4, ERCC2, FGFR3, GNAQ, IL6ST, KIAA1549, KIT, KMT2C, KTN1, MAP2K2, MAP3K1, MTOR, NF1, PBRM1, PCM1, PIK3R1, PLD2, PMS1, PRKDC, PTK2B, PTPRD, RB1, RPS6KA2, RPS6KA3, SETD2, TAF1, TCF4, TIAM1, TP53, TSHR, USP6, WRN

Column: oncotarget-08-61538.nxml--Gene
Genes (28): ARID2, ATM, BAP1, BRD4, CD74, CDKN1A, COL1A1, ETV4, EXT1, GLI3, GNAS, HOOK3, KDM5C, MAP3K14, MAPK8IP3, MCL1, MN1, MTOR, NOTCH3, NOTCH4, PAX8, PIK3CA, PIK3R1, PPP2R1A, RPTOR, SRGAP3, TP53, TRIM62

Column: oncotarget-08-61538-s002.docx-3-Somatically_Mutated_Genes
Caption: (DMFS), finding no evidence of association between these factors and either DFS or DMFS (**Supplementary Table 1**)
Genes (155): AKAP9, AKT1, ALK, AMER1, AMFR, APC, ARAF, ARID1A, ARID2, ATM, ATRX, AXIN2, BAP1, BAX, BGN, BLM, BRAF, BRCA1, BRCA2, BRD3, BRD4, BUB1B, CCDC6, CD74, CDC25C, CDKN1A, CDKN1B, CDKN2A, CHEK2, CHUK, CIC, COL1A1, CREB3L1, CRTC1, CRTC3, CUX1, CYLD, DAXX, EBF1, EGFR, ELK4, EP300, EPHA5, EPHB1, EPHB6, ERBB2, ERCC2, ETS1, ETV4, ETV5, EXT1, FBXW7, FGFR2, FGFR3, FGFR4, FLNA, FLT4, FOS, FOXL2, GLI3, GNA11, GNAS, GRIN2D, GRM1, GUCY1A2, HDAC4, HNF1A, HOOK3, HRAS, IGF1R, IRS4, JAZF1, JUN, KDM5C, KDR, KIAA1549, KIT, KMT2C, KTN1, LHFPL6, MAP2K2, MAP2K4, MAP2K7, MAP3K1, MAP3K14, MAPK8IP3, MCL1, MET, MMP2, MN1, MTOR, MUTYH, MYCL, MYCN, NCOA1, NCOA4, NF1, NFIB, NFKB1, NKX2-1, NONO, NOTCH3, NOTCH4, NTRK2, PATZ1, PAX8, PBX1, PHOX2B, PIK3CA, PIK3R1, PMS2, PPP2R1A, PRKDC, PTCH1, PTEN, RET, RGL1, RICTOR, RNF213, ROCK1, ROS1, RPS6KA3, RPS6KA4, RPS6KB2, RPTOR, SDHB, SETD2, SFPQ, SLC29A1, SMAD3, SMAD4, SOS1, SRC, SRGAP3, STK11, SUZ12, TAF1, TCF12, TEC, TERT, TFE3, TFEB, TIAM1, TLN1, TLR4, TP53, TPR, TRIM27, TRIM33, TRIM62, TSC2, USP6, WRN, XPC, ZNF668

Column: oncotarget-08-61538-s002.docx-3-Amplified_Genes
Caption: (DMFS), finding no evidence of association between these factors and either DFS or DMFS (**Supplementary Table 1**)
Genes (363): ACKR3, ACSL3, ACTA2, AKAP12, AKAP9, AKT1, AKT2, AKT3, ALDH2, ALK, AMER1, AMFR, APC, ARAF, ARID1A, ARID2, ASPSCR1, ATF1, ATM, ATR, ATRX, AURKA, AXIN2, BAP1, BAX, BGN, BIRC7, BIVM-ERCC5, BLM, BMPR1A, BRAF, BRCA1, BRCA2, BRD3, BRD4, BRIP1, BUB1B, CANT1, CCDC6, CCND1, CCNE1, CD74, CDC25C, CDC73, CDH1, CDH11, CDK12, CDK2, CDK4, CDK8, CDKN1A, CDKN1B, CDKN2A, CDKN2C, CHCHD7, CHEK1, CHEK2, CHN1, CHUK, CIC, CNBP, COL1A1, COX6C, CREB1, CREB3L1, CREB3L2, CRKL, CRTC1, CRTC3, CSF1R, CSNK1A1, CSNK1D, CTNNA1, CTNNB1, CUX1, CYLD, DAXX, DDB2, DDIT3, DDR2, DDX5, DICER1, DPYD, EBF1, EEF2K, EGFR, ELK4, EML4, EP300, EPHA3, EPHA5, EPHB1, EPHB6, ERBB2, ERBB3, ERBB4, ERC1, ERCC2, ERCC3, ERCC4, ERCC5, ERG, ETS1, ETV1, ETV4, ETV5, ETV6, EWSR1, EXT1, EXT2, FAS, FBXW7, FEV, FGFR2, FGFR3, FGFR4, FH, FHIT, FKBP9, FLCN, FLI1, FLNA, FLT1, FLT4, FOS, FOXL2, FRS2, FUBP1, FUS, GAB1, GATA3, GLI1, GLI3, GNA11, GNAQ, GNAS, GOPC, GPC3, GRB10, GRIN2D, GRM1, GSK3B, GUCY1A2, H1-5, HDAC4, HERPUD1, HMGA1, HMGA2, HNF1A, HNRNPA2B1, HOOK3, HRAS, HSP90AA1, IDH1, IDH2, IGF1, IGF1R, IGFBP3, IKBKB, IKBKE, IL6ST, INSRR, IRS4, JAZF1, JUN, KDM5C, KDM6A, KDR, KEAP1, KIAA1549, KIT, KLF6, KLK2, KMT2C, KRAS, KTN1, LHFPL6, LIFR, LPP, MAML2, MAP2K1, MAP2K2, MAP2K7, MAP3K1, MAP3K12, MAP3K14, MAP3K2, MAP3K6, MAP4K1, MAPK11, MAPK13, MAPK14, MAPK3, MAPK8, MAPK8IP3, MAPK9, MCL1, MCM4, MDM2, MDM4, MED12, MEN1, MET, MITF, MKRN3, MLH1, MMP2, MN1, MOS, MRE11, MSH2, MSH6, MTOR, MTUS2, MUTYH, MYB, MYC, MYCL, MYCN, NBN, NCOA1, NDRG1, NF1, NF2, NFE2L2, NFIB, NFKB1, NKX2-1, NONO, NOTCH3, NOTCH4, NR4A3, NRAS, NTRK1, NTRK2, NTRK3, NUTM1, OMD, PALB2, PARP1, PATZ1, PAX3, PAX7, PAX8, PBRM1, PBX1, PCM1, PDGFA, PDGFRA, PDPK1, PHOX2B, PIK3CA, PIK3CG, PIK3R1, PLAG1, PLCG2, PLD2, PLK2, PMS1, PMS2, POU5F1, PPARG, PPP2R1A, PRCC, PRKAR1A, PRKCA, PRKCB, PRKD1, PRKDC, PRUNE2, PTCH1, PTEN, PTK2, PTK2B, PTPRD, RAD51B, RAF1, RB1, RECQL4, RELA, RET, RGL1, RICTOR, RIPK1, RNF213, ROCK1, ROS1, RPS6KA2, RPS6KA3, RPS6KA4, RPS6KB2, RPTOR, RUNX1T1, SDCCAG8, SDHB, SDHC, SDHD, SETD2, SFPQ, SH2D2A, SLC29A1, SLC45A3, SMAD2, SMAD3, SMAD4, SMARCA4, SMARCB1, SMO, SOS1, SOX2, SP1, SRC, SRGAP3, SS18, SS18L1, SSX1, SSX4, STAT1, STK11, STK36, SUFU, SUZ12, TAF1, TAF15, TBX22, TCEA1, TCF12, TCF4, TCF7L2, TEC, TERT, TFE3, TFEB, TFG, TGFB3, TGFBR1, TGFBR2, THOC5, THRAP3, TIAM1, TLN1, TLR4, TMEM258, TMPRSS2, TP53, TPM3, TPR, TRIM27, TRIM33, TRIM62, TSC1, TSC2, TSHR, UBR5, USP6, VHL, WIF1, WRN, WT1, XPA, XPC, ZNF331, ZNF668

Column: oncotarget-08-61538-s002.docx-3-Homozygously_Deleted_Genes
Caption: (DMFS), finding no evidence of association between these factors and either DFS or DMFS (**Supplementary Table 1**)
Genes (342): ACSL3, ACTA2, AKAP12, AKAP9, AKT1, AKT2, AKT3, ALDH2, ALK, AMER1, AMFR, APC, ARAF, ARID1A, ARID2, ASPSCR1, ATF1, ATM, ATR, ATRX, AXIN2, BAP1, BAX, BGN, BIRC7, BIVM-ERCC5, BLM, BMPR1A, BRAF, BRCA1, BRCA2, BRD3, BRD4, BRIP1, BUB1B, CANT1, CCDC6, CCNE1, CD74, CDC25C, CDC73, CDH1, CDH11, CDK12, CDK2, CDK8, CDKN1A, CDKN1B, CDKN2A, CDKN2C, CHEK1, CHEK2, CHN1, CHUK, CIC, COL1A1, CREB1, CREB3L1, CREB3L2, CRKL, CRTC1, CRTC3, CSF1R, CSNK1A1, CSNK1D, CTNNA1, CTNNB1, CUX1, CYLD, DDB2, DDR2, DDX5, DICER1, DPYD, EBF1, EEF2K, EGFR, EML4, EP300, EPHA3, EPHA5, EPHB1, EPHB6, ERBB2, ERBB3, ERBB4, ERC1, ERCC2, ERCC3, ERCC4, ERCC5, ERG, ETS1, ETV1, ETV4, ETV6, EWSR1, EXT1, FAS, FBXW7, FEV, FGFR2, FGFR3, FGFR4, FH, FHIT, FKBP9, FLCN, FLI1, FLNA, FLT1, FLT4, FOS, FRS2, FUBP1, FUS, GAB1, GATA3, GLI1, GLI3, GNA11, GNAQ, GNAS, GOLGA5, GOPC, GPC3, GRB10, GRIN2D, GRM1, GSK3B, GUCY1A2, H1-5, HDAC4, HERPUD1, HMGA1, HMGA2, HNF1A, HNRNPA2B1, HOOK3, HRAS, HSP90AA1, IDH1, IDH2, IGF1, IGF1R, IGFBP3, IKBKB, IKBKE, IL6ST, IRS4, JAZF1, JUN, KDM5C, KDM6A, KDR, KEAP1, KIAA1549, KIT, KLF6, KMT2C, KRAS, KTN1, LHFPL6, LIFR, LPP, MAML2, MAP2K1, MAP2K2, MAP2K4, MAP2K7, MAP3K1, MAP3K12, MAP3K14, MAP3K2, MAP3K6, MAP4K1, MAPK11, MAPK13, MAPK14, MAPK8, MAPK8IP3, MAPK9, MCL1, MDM2, MED12, MEN1, MET, MITF, MKRN3, MLH1, MMP2, MN1, MOS, MRE11, MSH2, MSH6, MTOR, MTUS2, MUTYH, MYB, MYC, MYCL, MYCN, NBN, NCOA1, NCOA4, NDRG1, NF1, NF2, NFIB, NFKB1, NKX2-1, NONO, NOTCH3, NOTCH4, NR4A3, NRAS, NTRK1, NTRK2, NTRK3, NUTM1, OMD, PAFAH1B2, PALB2, PARP1, PATZ1, PAX3, PAX7, PAX8, PBRM1, PBX1, PCM1, PDGFRA, PDPK1, PHOX2B, PIK3CA, PIK3CG, PIK3R1, PLCG2, PLD2, PLK2, PMS1, PMS2, POU5F1, PPARG, PPP2R1A, PRCC, PRKAR1A, PRKCA, PRKCB, PRKD1, PRKDC, PRUNE2, PTCH1, PTEN, PTK2, PTK2B, PTPRD, RAD51B, RAF1, RB1, RECQL4, RELA, RET, RGL1, RICTOR, RIPK1, RNF213, ROCK1, ROS1, RPS6KA2, RPS6KA3, RPS6KA4, RPS6KB2, RPTOR, RUNX1T1, SDHB, SDHD, SETD2, SFPQ, SLC45A3, SMAD2, SMAD3, SMAD4, SMARCA4, SMARCB1, SMO, SOS1, SOX2, SP1, SRC, SRGAP3, SS18, SS18L1, SSX1, SSX4, STAT1, STK11, STK36, SUFU, SUZ12, TAF1, TAF15, TBX22, TCEA1, TCF12, TCF4, TCF7L2, TEC, TERT, TFE3, TFEB, TFG, TGFBR1, TGFBR2, THOC5, THRAP3, TIAM1, TLN1, TLR4, TMEM258, TMPRSS2, TP53, TPM3, TPR, TRIM27, TRIM33, TRIM62, TSC1, TSC2, TSHR, UBR5, USP6, VHL, VTI1A, WIF1, WRN, WT1, XPA, XPC, ZNF331, ZNF668

Column: oncotarget-08-61538-s002.docx-4-70_Korean_TNBCs_in_this_study
Caption: (DMFS), finding no evidence of association between these factors and either DFS or DMFS (**Supplementary Table 1**)
Genes (73): APC, ARID2, ATM, BAP1, BRCA1, BRD4, BUB1B, CDK12, CDK2, CHEK2, COL1A1, CSF1R, DDR2, EGFR, ERC1, ERCC2, ETV4, EXT1, FH, FLT4, GATA3, GLI3, GNAS, HOOK3, IGF1R, IKBKB, IKBKE, IL6ST, KMT2C, KTN1, MAP3K1, MCL1, MN1, MTOR, MYC, MYCL, NBN, NDRG1, NF1, NOTCH3, NOTCH4, NTRK1, PARP1, PAX8, PBRM1, PBX1, PCM1, PIK3CA, PIK3R1, PLD2, PRCC, PRKDC, PTK2, PTK2B, PTPRD, RB1, RECQL4, RGL1, RNF213, RPS6KA2, RPTOR, SETD2, SRGAP3, TCF4, TIAM1, TP53, TPM3, TPR, TRIM62, TSHR, UBR5, USP6, WRN

Column: oncotarget-08-61538-s002.docx-4-65_WENA_TNBCs_in_TCGA_database
Caption: (DMFS), finding no evidence of association between these factors and either DFS or DMFS (**Supplementary Table 1**)
Genes (77): ACSL1, ADCY9, ADGRG4, ADRB3, AKAP8, ARHGAP5, ARHGAP6, ARHGDIB, ATR, ATXN3L, CASP3, CCT6A, COL6A3, EGFR, EIF4EBP1, FAF1, GAB2, GRIN2A, GUCY2C, H4C1, HDAC6, HECW1, HEXA, HMGCS2, HRH1, HUWE1, IQSEC2, ITGA2, LIPC, LRP2, LRP6, MAGOHB, MAP3K1, MBTPS1, MDN1, MYH11, MYO3A, MYO9A, NDUFS4, NOTCH2, OFD1, OR4K2, OR4N4, OTUD5, PAPSS2, PCDHA10, PEX5, PHKG1, PIGA, PIK3CA, PORCN, PPFIBP2, PRKG1, PRKN, PRKX, PRPS2, PSPH, PTEN, RB1, RBMX, RGMA, ROBO2, SEC23B, SEC61G, SLC2A1, SUV39H1, SYNE1, TLR3, TLR7, TMSB4X, TNS3, TP53, TTN, UBAP2L, UBR5, USH2A, ZNF142

Column: oncotarget-08-61538-s002.docx-5-Gene
Caption: (DMFS), finding no evidence of association between these factors and either DFS or DMFS (**Supplementary Table 1**)
Genes (366): ACKR3, ACSL3, AKAP12, AKAP9, AKT1, AKT2, AKT3, ALDH2, ALK, AMER1, AMFR, APC, ARAF, ARID1A, ARID2, ASPSCR1, ATF1, ATM, ATR, ATRX, AURKA, AXIN2, BAP1, BAX, BGN, BIRC7, BLM, BMPR1A, BRAF, BRCA1, BRCA2, BRD3, BRD4, BRIP1, BUB1B, CANT1, CCDC6, CCNB1IP1, CCND1, CCNE1, CD74, CDC25C, CDC73, CDH1, CDH11, CDK12, CDK2, CDK4, CDK8, CDKN1A, CDKN1B, CDKN2A, CDKN2C, CHCHD7, CHEK1, CHEK2, CHN1, CHUK, CIC, CNBP, COL1A1, COX6C, CREB1, CREB3L1, CREB3L2, CRKL, CRTC1, CRTC3, CSF1R, CSNK1A1, CSNK1D, CTNNA1, CTNNB1, CUX1, CYLD, DAXX, DDB2, DDIT3, DDR2, DDX5, DICER1, DPYD, DUX4, EBF1, EEF2K, EGFR, ELK4, EML4, EP300, EPHA3, EPHA5, EPHB1, EPHB6, ERBB2, ERBB3, ERBB4, ERC1, ERCC2, ERCC3, ERCC4, ERCC5, ERG, ETS1, ETV1, ETV4, ETV5, ETV6, EWSR1, EXT1, EXT2, FAS, FBXW7, FEV, FGFR2, FGFR3, FGFR4, FH, FHIT, FKBP9, FLCN, FLI1, FLNA, FLT1, FLT4, FOS, FOXL2, FOXO1, FRS2, FUBP1, FUS, GAB1, GATA3, GLI1, GLI3, GNA11, GNAQ, GNAS, GOLGA5, GOPC, GPC3, GRB10, GRIN2D, GRM1, GSK3B, GUCY1A2, H1-5, HDAC4, HERPUD1, HMGA1, HMGA2, HNF1A, HNRNPA2B1, HOOK3, HRAS, HSP90AA1, IDH1, IDH2, IGF1, IGF1R, IGFBP3, IKBKB, IKBKE, IL6ST, IRS4, JAZF1, JUN, KDM5C, KDM6A, KDR, KEAP1, KIAA1549, KIT, KLF6, KLK2, KMT2C, KRAS, KTN1, LHFPL6, LIFR, LPP, MAML2, MAP2K1, MAP2K2, MAP2K4, MAP2K7, MAP3K1, MAP3K12, MAP3K14, MAP3K2, MAP3K6, MAP4K1, MAPK11, MAPK13, MAPK14, MAPK3, MAPK8, MAPK8IP3, MAPK9, MCL1, MDM2, MDM4, MED12, MEN1, MET, MITF, MKRN3, MLH1, MMP2, MN1, MOS, MRE11, MSH2, MSH6, MTOR, MTUS2, MUTYH, MYB, MYC, MYCL, MYCN, NBN, NCOA1, NCOA4, NDRG1, NF1, NF2, NFE2L2, NFIB, NFKB1, NKX2-1, NONO, NOTCH3, NOTCH4, NR4A3, NRAS, NTRK1, NTRK2, NTRK3, NUTM1, OMD, PAFAH1B2, PALB2, PARP1, PATZ1, PAX3, PAX7, PAX8, PBRM1, PBX1, PCM1, PDGFA, PDGFRA, PDPK1, PHOX2B, PIK3CA, PIK3CG, PIK3R1, PLAG1, PLCG2, PLD2, PLK2, PMS1, PMS2, POU5F1, PPARG, PPP2R1A, PRCC, PRKAR1A, PRKCA, PRKCB, PRKD1, PRKDC, PRUNE2, PTCH1, PTEN, PTK2, PTK2B, PTPRD, RAD51B, RAF1, RB1, RECQL4, RELA, RET, RGL1, RICTOR, RIPK1, RNF213, ROCK1, ROS1, RPS6KA2, RPS6KA3, RPS6KA4, RPS6KB2, RPTOR, RUNX1T1, SDHB, SDHC, SDHD, SETD2, SFPQ, SLC29A1, SLC45A3, SMAD2, SMAD3, SMAD4, SMARCA4, SMARCB1, SMO, SOS1, SOX2, SP1, SRC, SRGAP3, SS18, SS18L1, SSX1, SSX2, SSX4, STAT1, STK11, STK36, SUFU, SUZ12, TAF1, TAF15, TBX22, TCEA1, TCF12, TCF4, TCF7L2, TEC, TERT, TFE3, TFEB, TFG, TGFB3, TGFBR1, TGFBR2, THOC5, THRAP3, TIAM1, TLN1, TLR4, TMEM258, TMPRSS2, TP53, TPM3, TPR, TRIM27, TRIM33, TRIM62, TSC1, TSC2, TSHR, UBR5, USP6, VHL, VTI1A, WIF1, WRN, WT1, XPA, XPC, ZNF331, ZNF668

Column: oncotarget-08-61538-s002.docx-6-Somatic_Variants_and_CNVs_for_Validation
Caption: (DMFS), finding no evidence of association between these factors and either DFS or DMFS (**Supplementary Table 1**)
Genes (7): ATM, BRCA1, BRCA2, NDRG1, TERT, TP53, WRN
